Source: Rummagene, which extracts columns of genes from supplementary tables. Genes are given as human symbols even where the study used another organism, and not in the table's order.

Genes (12): MLIP, CRYGN, FBXW11, MCC, ATP11A, OR5B21, GREM1, SMIM29, AQR, ATP6V1F, MYO1B, OR9Q1
Column: v1.xml-Table_1-NearbyGene

Genes (11): ZBTB16, SOWAHC, HBB, EDAR, XKR3, FOXL1, TOM1L1, GTF3C2, BCL2L11, SULT1C4, PDGFD
Column: v1.xml-Table_2-Nearby_Gene

Genes (35): FBXL20, LRMDA, EFNA1, PRKCI, ZSCAN20, ACTN1, CYP1A1, ARL15, SBF2, PRRC2C, CUBN, COL4A4, TCF4, SNX17, NR3C2, FUT1, GALNT18, NRXN1, CWC27, NMU, MYL3, AHR, ADO, ICA1L, TRIB1, SHROOM3, MAPKBP1, AK5, FOXD2, CPS1, AFG2B, USP3, BAHCC1, CCT2, WIPF3
Column: v1.xml-Table_3-Gene

Paper: PMC7442703
